Paper: PMC11342244
Gene lists read by software from the paper's tables and supplementary files (Rummagene). Names were converted to human gene symbols, whatever the organism studied; row order is not kept.

Column: evae167.nxml-Table_1-Entrez_ID
Genes (25): ANXA5, APOM, APOOL, C8G, CLK2, CXADR, DKC1, EFHD1, F11R, FXR2, HIRIP3, HSD17B13, HYPK, IGF2, MBL2, NDUFB10, NNMT, PDRG1, PEBP1, RDH16, SDHC, SLC51B, SLX9, SULT1C2, TMEM205

Column: evae167.nxml-Table_2-Entrez_ID
Genes (8): C3, DDOST, DDX21, ERGIC2, FN1, HAVCR1, NMRAL1, PRDX5

Column: evae167.nxml-Table_3-Gene_symbol
Genes (19): ACAA1, ANXA5, APOA1, C3, C8G, EIF4B, FETUB, GNAI2, GOT2, HAVCR1, LAMP2, MBL2, NDUFA2, NECTIN2, NMRAL1, ODC1, SIDT2, SLC51B, SULT1C2
